Source: Rummagene, which extracts columns of genes from supplementary tables. Genes are given as human symbols even where the study used another organism, and not in the table's order.

Genes (6): HOXA5, HOXA9, HOXA7, HOXA1, HOXA10, HOXA4
Column: 41698_2025_Article_1200.nxml-Table_1-HOXA_genes

Paper: PMC12685995
